Source: Rummagene, which extracts columns of genes from supplementary tables. Genes are given as human symbols even where the study used another organism, and not in the table's order.

Genes (43): DDX3Y, SLC2A3, DUSP2, JCHAIN, CXCL8, MYC, TAC1, RPS4Y1, FOSB, CXCL3, CSN1S1, SLCO4A1, APOD, APOLD1, GADD45B, NR4A2, NFIL3, OGN, WIF1, SIK1, ANGPTL7, EPYC, TREM2, SCRG1, MAFF, MTUS2, PTGS2, WNT5B, IL6, CYP4B1, LRRC15, NELL1, TLR7, MMP1, KDM5D, TPPP3, LTC4S, CX3CR1, JUN, FKBP5, CCL20, CXCL2, ATF3
Column: 12951_2025_3543_MOESM1_ESM.docx-0-ID

Genes (6): IL6, IL10, SIK1, IL17A, GAPDH, TNF
Column: 12951_2025_3543_MOESM1_ESM.docx-1-Gene

Paper: PMC12228290
